Paper: PMC2667433
Gene lists read by software from the paper's tables and supplementary files (Rummagene). Names were converted to human gene symbols, whatever the organism studied; row order is not kept.

Column: 1755-8794-2-13-S2.xls-UpregulatedProbesets-Impact_of_LCM_on_Identification_of_Differentially_Expressed_Genes
Caption: cases. A total of 110 upregulated probesets were identified in the LCM dataset and 1**2**  Additional file 2Contains a tab-delimited list of differentially expressed probesets identified in this study  Click here for file
Genes (54): QPCT MMP1 CST4 MMP12 CCNB2 PBK SPP1 TFF1 NCAPG DNAJC12 SYT13 ASPM COXFA4L3 KIF4A SCG5 SPINK1 HMGB3 BUB1B HMMR CRABP2 CXCL13 MMP11 GPX2 CCNB1 CENPA NEK2 MELK AURKB S100P ANLN GREM1 UBE2C COL10A1 NQO1 FOXM1 CDKN3 CEACAM5 SLC7A11 GCNT3 CEP55 CPS1 PCLAF GJB2 COL11A1 MLLT11 DLGAP5 NMU CTHRC1 SERPINB5 TMPRSS4 AKR1B10 SACK1A NUSAP1 TOP2A

Column: 1755-8794-2-13-S2.xls-UpregulatedProbesets-Unnamed_7
Genes (33): ECT2 SLC7A11 DUSP4 HS6ST2 MUC5B NTN3 ANLN HMGB3 CPVL KIF20A COL1A1 CYP24A1 CP FAP SULF1 POSTN CEMIP CDKN3 PLAU CDCA7 DTNB CCL20 DNAJC12 UCHL1 FNDC1 CENPF MAST1 NUSAP1 NQO1 BIRC5 PLPP2 BPIFA1 SLC2A1

Column: 1755-8794-2-13-S2.xls-UpregulatedProbesets-Unnamed_14
Genes (37): CDC20 ERO1A ECT2 FGL1 CALCA TRPM8 PIMREG LGSN EGLN3 MYEOV ZGPAT PRC1 UHRF1 IGF2BP3 ZWINT STYK1 SPC25 CCNB1 HUS1 SLC44A5 HOXA10 PCP4 E2F8 KISS1R HGD MDK TBX15 DEPDC1 CENPF TESC GINS1 CCNE2 RRM2 CXCL14 HOXC6 CDCA3 IKZF1

Column: 1755-8794-2-13-S2.xls-Downregulated_Probesets-Impact_of_LCM_on_Identification_of_Differentially_Expressed_Genes
Genes (98): ARHGEF26 WIF1 TPSAB1 PPBP LGI3 CX3CR1 SPTBN1 LAMP3 CACNA2D2 ABCA8 HLF CLDN18 TMEM100 BCHE CD300LG TGFBR3 TAL1 AQP4 CLIC5 SMAD6 IL33R SUSD2 ENTREP1 PEBP4 KRT4 HBG1 HHIP VEPH1 GKN2 ANOS1 CAV1 DUOX1 FCN3 PRKCE GPM6A CLEC3B COL4A3 CA4 ADIRF PGC FAM107A DLC1 CYP4B1 HBE1 ADRB2 PCOLCE2 VSIG2 HBG2 SOSTDC1 GPD1 NCKAP5 LRRK2 MARCO ADRB1 FOSB ACADL MUL1 SFTPD ROBO4 AGER PDK4 EMP2 SCARA5 BTNL9 FHL1 IRX2 FMO2 MCEMP1 CD36 SLC6A4 NDNF STXBP6 CHI3L2 CLIC3 CPB2 HBA1 ADAMTSL3 HBB SPOCK2 TNNC1 DACH1 PDZD2 TNXB RTKN2 FABP4 HBA2 C14orf132 SFTPC CAVIN2 AADAC INMT ADH1B CAV2 CLDN5 IRX1 EDNRB ID4 CCDC85A

Column: 1755-8794-2-13-S2.xls-Downregulated_Probesets-Unnamed_7
Genes (17): PLLP CLDN18 GPD1 SEMA6A KCNK3 ANKRD29 WWC2 AFF3 ZNF385B SEMA5A AQP4 PLA2G1B SUSD2 SCARA5 CLIC5 PGC TPSAB1

Column: 1755-8794-2-13-S2.xls-Downregulated_Probesets-Unnamed_14
Genes (156): GPM6B SLC18A2 ERICH3 HLA-DQB1 ZMYND10 CFAP263 EMCN LIFR SOX7 CPA3 PALMD PPIL6 SLCO4C1 GHR FOXF1 SYNPO2 TCEAL2 MUC15 LDB2 RSPH9 KL ECRG4 SCGB3A1 MEOX2 TPPP3 ODAD4 ANGPTL1 FGFBP2 SGCG RGCC CCBE1 MS4A2 AQP1 RASGRF1 DYNLRB2 SOBP CHRDL1 CHST9 PTPRB ABI3BP HLA-DQA1 FAM81B CFAP53 FGFR3 CCN5 NPNT IL33 CFAP91 PRDM16 CAVIN2 KCNT2 VWF DNASE1L3 DNAH12 A2M CFAP126 GRK5 SLPI C6 TCF21 DMBT1 SMAD6 CDH5 CFAP43 SH3GL3 ANGPT1 KLRF1 SCGB1A1 P3H2 HLF ABCA3 DRC11 OGN SFTPA2 CFAP52 PLAC9 ERBB4 THRB ADGRF5 SPATA18 MACROD2 SLIT2 SEMA5A TEK LRRN3 DNAI4 ARMC3 FAM162B MYH11 VEGFD GIMAP8 BMPER CCDC181 ATP13A4 JAM2 PELO ERG ARHGAP6 CA3 FMO2 SELENBP1 RBMS3 NDNF PCDH20 IFT57 RADX AKAP14 HSPA12B ALPL TMEM178A SLC39A8 RRAD SPMIP6 SPTBN1 PIGR ADGRL2 SPAG6 AGTR2 CCDC17 PPP1R14A ENKUR GPX3 RGS13 LRRC46 MMRN2 SLC22A4 FGFR2 TBX3 RSPH1 ACVRL1 RAMP3 SFTPC SCGB3A2 DKK2 AOC3 C7 EML1 CFD RHOJ MAMDC2 MT1M SLC9A9 CIMAP3 JCAD PENK REEP1 ACKR1 PID1 ADAMTS8 CIMIP1 TNS1 CFAP70 FOLR1 CAPSL COL21A1 CALCRL
